Paper: PMC13698012
Source: Rummagene, which extracts columns of genes from supplementary tables. Genes are given as human symbols even where the study used another organism, and not in the table's order.

Column: ADVS-9999-e78367-s001.docx-2-Antibody
Genes (8): GFAP, HSPD1, LGALS3, MAP2, PLK1, TIMM23, TOMM20, TSPAN4
